Paper: PMC8913949
Gene lists read by software from the paper's tables and supplementary files (Rummagene). Names were converted to human gene symbols, whatever the organism studied; row order is not kept.

Column: main.nxml--Gene_name
Caption: the protein expression ratio between SDS and control broilers. A protein with a FC >1.**2**  Parts of the down-regulated proteins identified using isobaric tags for relative and absolute quantification (iTRAQ)-based quantitative proteomicsTPM1MYH1ADCAF12GHVCANKIF16BBMA2KITLGMYH1BITPAOSBP2ENO2MBP35331
Genes (9): DCAF12, ENO2, ITPA, KIF16B, KITLG, MB, OSBP2, TPM1, VCAN
